Paper: PMC4315320
Source: Rummagene, which extracts columns of genes from supplementary tables. Genes are given as human symbols even where the study used another organism, and not in the table's order.

Column: 1755-8794-8-S1-S6-S3.docx-0-Gene
Caption: correspond to multiple observations involving the same nsSNVs and the same drug. Ultimately, only 26**3**  Additional File 3Table S1. The DR-affecting nsSNVs in the DrugVar dataset  Click here for file
Genes (25): ABCG2, ADD1, ANKK1, CBR3, CFTR, COMT, CYP2C9, DPYD, EGFR, ERCC1, FCGR3A, G6PD, GSTP1, ITPA, KIF6, MTHFR, MTRR, OPRM1, SLCO1B1, SOD2, TP53, TPMT, UMPS, XPC, XRCC1

Column: 1755-8794-8-S1-S6-S4.docx-0-Gene
Caption: proteins and corresponding data. After careful curations (see Methods), we identified a total of 7**4**  Additional File 4Table S2. The DR-neutral nsSNVs in the DrugVar dataset  Click here for file
Genes (36): ABCC2, ABCC4, ABCC8, AGXT, CASR, CES2, CHRNA1, CYP1B1, CYP4F2, DPYD, FMO2, GSTM3, GSTP1, HTR2A, IL17F, KCNH2, MGMT, NRG1, POLA2, PON1, PPARG, PPARGC1A, SCN1A, SH2B3, SLC22A2, SLC28A1, SLC28A3, TGFB1, TNFRSF11B, TPMT, UCP2, UGT1A10, UGT1A8, UGT2B7, WNK1, XRCC1
